Gene lists read by software from the paper's tables and supplementary files (Rummagene). Names were converted to human gene symbols, whatever the organism studied; row order is not kept.

Genes (34): DEFB136 MUC4 SLC8A1 SUB1 STRN RPS23 PDZRN3 DAOA ERBB4 TMEM44 VTA1 WNT4 LPA ARFGAP3 FAT4 RBM38 ARPC5 PALMD RCSD1 KANK2 ADAMTSL1 MYLK4 PRDM6 PALLD SS18 HDGFL1 LEF1 FGF9 OSMR CPM ATP2B1 DPF3 TBX3 ACTR2
Column: v1.xml-Table_1-Gene

Paper: PMC13001617
